Paper: PMC11949969
Gene lists read by software from the paper's tables and supplementary files (Rummagene). Names were converted to human gene symbols, whatever the organism studied; row order is not kept.

Column: Table_1.pdf-0-Apoptosis
Genes (46): BCL2L10, ARMC10, BAX, APPL1, APAF1, BCL10, BCL2A1, ATF3, ACAA2, BAG6, AKT1, AIFM1, ACVR1, ARHGEF2, BCL2L12, ASAH2, BCL2, BCL2L2, ADORA1, AVP, ACVR1B, ATP2A3, ATM, BAK1, ARRB2, BBC3, BCL2L11, ACKR3, AR, BAD, AGT, BAG5, AATF, ANXA6, BCL2L14, AEN, ATF4, AGTR2, ATP5IF1, BCAP31, BCL2L1, ARL6IP5, BAG3, BCL3, ATP2A1, ABL1

Column: Table_1.pdf-0-Pyroptosis
Genes (45): PLCG1, CASP3, TP53, BAK1, GPX4, NLRP2, IRF1, CASP6, NLRP6, NLRC4, CASP5, GSDMB, PJVK, CASP9, TNF, CASP4, CHMP4B, BAX, CYCS, ELANE, NLRP1, GSDMC, GSDME, CHMP6, CHMP7, CASP1, SCAF11, GSDMD, IL18, IL1A, CHMP2B, HMGB1, CHMP4C, PRKACA, NLRP3, NOD1, NLRP7, CHMP3, CHMP2A, CHMP4A, PYCARD, GZMB, CASP8, IRF2, IL1B

Column: Table_1.pdf-0-Ferroptosis
Genes (46): AIFM2, CP, ACSL6, ACSF2, CBS, HMOX1, CYBB, ABCC1, ATP5MC3, AKR1C1, CS, GPX4, CARS1, GOT1, FTL, GSS, CHAC1, ACACA, ALOX5, CISD1, ACSL3, HMGCR, ACSL5, ALOX12, ACSL1, DPP4, ATG7, GCLM, CD44, AKR1C3, ACSL4, AKR1C2, EMC2, GCLC, FADS2, FTMT, CRYAB, ATG5, BACH1, ACO1, FTH1, G6PD, ALOX15, FANCD2, GLS2, FDFT1

Column: Table_1.pdf-0-Cuproptosis
Genes (18): NLRP3, GCSH, SLC31A1, FDX1, LIPT1, ATP7B, DLD, PDHA1, DLAT, GLS, LIPT2, PDHB, LIAS, DBT, NFE2L2, CDKN2A, ATP7A, DLST

Column: Table_1.pdf-0-Parthanatos
Genes (6): OGG1, MIF, ADPRS, AIFM1, HSPA1A, RNF146

Column: Table_1.pdf-0-Entoticcelldeath
Genes (12): ATG5, MYH14, BECN1, RUBCN, UVRAG, RNF146, CDC42, ATG7, CTNNA1, CYBB, RHOA, CDH1

Column: Table_1.pdf-2-P2RX4
Genes (6): P4HB, P2RX7, PARK7, PAK2, PAK5, PARP1

Column: Table_1.pdf-2-USP36
Genes (6): VPS26A, VPS26B, UVRAG, VDAC1, VPS13C, VPS13D
